Gene lists read by software from the paper's tables and supplementary files (Rummagene). Names were converted to human gene symbols, whatever the organism studied; row order is not kept.

Genes (6): ALAS2 CRISP3 CTSG LTF NOG NPRL3
Column: 41467_2021_27326_MOESM8_ESM.xlsx-Figure6a-Unnamed_0; 41467_2021_27326_MOESM8_ESM.xlsx-Figure6a-name

Paper: PMC8651638
